Paper: PMC5725906
Gene lists read by software from the paper's tables and supplementary files (Rummagene). Names were converted to human gene symbols, whatever the organism studied; row order is not kept.

Column: 41232_2016_Article_30.nxml--mRNA
Caption: PCR system (Applied Biosystems, Foster city, CA, USA). The primers are summarized in Table **2**  Primers used for quantitative real-time PCRIL1bIL2IL4IL10HGFTNFαTGFβINFγGAPDH
Genes (5): GAPDH, HGF, IL10, IL2, IL4
